Paper: PMC7358007
Gene lists read by software from the paper's tables and supplementary files (Rummagene). Names were converted to human gene symbols, whatever the organism studied; row order is not kept.

Column: elife-56223-fig1-data1.xlsx-Fig1_data_1C_deletions_PCG-Gene_name_verified_list; elife-56223-table1-data1.xlsx-Table_1_data_1A_HSA21_MMU_comp-Unnamed_1; elife-56223-table1-data1.xlsx-Table_1_data_1B_damaged_Tc1_PCG-Unnamed_1
Caption: PCGs and non-PCGs on the HSA21q-MAC (based on GRCh38.p12, BioMart-Ensembl, May 2019), and see **Figure 1—source data 1**  WGS of TcMAC21.Construction of TcMAC21 mice (HSA21q-MAC)
Genes (202): ABCG1, ADAMTS1, ADAMTS5, ADARB1, AGPAT3, AIRE, APP, ATP5PO, B3GALT5, BACE2, BACH1, BRWD1, BTG3, C21orf58, C21orf91, C2CD2, CBR1, CBR3, CBS, CCT8, CHAF1B, CHODL, CLDN14, CLDN17, CLDN8, CLIC6, COL18A1, COL6A1, COL6A2, CRYAA, CRYZL1, CSTB, CXADR, CYYR1, DIP2A, DNAJC28, DNMT3L, DONSON, DSCAM, DYRK1A, EPCIP, ERG, ETS2, EVA1C, FAM3B, FTCD, GABPA, GART, GET1, GRIK1, H2BC12L, HEMK2, HLCS, HMGN1, HSF2BP, HSPA13, HUNK, ICOSLG, IFNAR1, IFNAR2, IFNGR2, IGSF5, IL10RB, ITGB2, ITSN1, JAM2, KCNE1, KCNE2, KCNJ15, KCNJ6, KRTAP10-1, KRTAP10-10, KRTAP10-11, KRTAP10-12, KRTAP10-2, KRTAP10-3, KRTAP10-4, KRTAP10-5, KRTAP10-6, KRTAP10-7, KRTAP10-8, KRTAP10-9, KRTAP11-1, KRTAP12-1, KRTAP12-2, KRTAP12-3, KRTAP12-4, KRTAP13-1, KRTAP13-2, KRTAP13-3, KRTAP13-4, KRTAP15-1, KRTAP19-1, KRTAP19-2, KRTAP19-3, KRTAP19-4, KRTAP19-5, KRTAP19-6, KRTAP19-7, KRTAP19-8, KRTAP20-1, KRTAP20-2, KRTAP20-3, KRTAP20-4, KRTAP21-1, KRTAP21-2, KRTAP21-3, KRTAP22-1, KRTAP22-2, KRTAP23-1, KRTAP24-1, KRTAP25-1, KRTAP26-1, KRTAP27-1, KRTAP6-1, KRTAP6-2, KRTAP6-3, KRTAP7-1, KRTAP8-1, LCA5L, LIPI, LRRC3, LSS, LTN1, MAP3K7CL, MCM3AP, MIS18A, MORC3, MRAP, MRPL39, MRPS6, MX1, MX2, NCAM2, NDUFV3, NRIP1, OLIG1, OLIG2, PAXBP1, PCBP3, PCNT, PCP4, PDE9A, PDXK, PFKL, PIGP, PKNOX1, POFUT2, POTED, PRDM15, PRMT2, PSMG1, PTTG1IP, PWP2, RBM11, RCAN1, RIPK4, RIPPLY3, RRP1, RRP1B, RSPH1, RUNX1, RWDD2B, S100B, SAMSN1, SCAF4, SETD4, SH3BGR, SIK1, SIM2, SLC19A1, SLC37A1, SLC5A3, SLX9, SOD1, SON, SPATC1L, SUMO3, SYNJ1, TCP10L, TFF1, TFF2, TFF3, TIAM1, TMEM50B, TMPRSS15, TMPRSS2, TMPRSS3, TRAPPC10, TRPM2, TSPEAR, TTC3, U2AF1, UBASH3A, UBE2G2, UMODL1, URB1, USP16, USP25, WDR4, YBEY, ZBTB21

Column: elife-56223-fig1-data1.xlsx-Fig1_data_1D_SNV_analysis-Unnamed_8
Caption: PCGs and non-PCGs on the HSA21q-MAC (based on GRCh38.p12, BioMart-Ensembl, May 2019), and see **Figure 1—source data 1**  WGS of TcMAC21.Construction of TcMAC21 mice (HSA21q-MAC)
Genes (49): ABCG1, AIRE, B3GALT5, BRWD1, CBR3, CBS, CFAP410, CLIC6, DIP2A, DOP1B, DSCAM, GART, HUNK, IFNAR1, IFNAR2, IGSF5, KRTAP10-1, KRTAP10-2, KRTAP10-3, KRTAP10-4, KRTAP10-5, KRTAP10-8, KRTAP19-6, KRTAP21-2, KRTAP21-3, KRTAP25-1, LCA5L, LTN1, MRPL39, MX1, PCNT, POTED, PRDM15, PTTG1IP, RBM11, RCAN1, RIPK4, RRP1B, RUNX1, SH3BGR, SLC37A1, SON, SUMO3, TIAM1, TMPRSS2, TRPM2, TTC3, UMODL1, URB1

Column: elife-56223.nxml--HSA21q_Paralog
Caption: The site-specific reciprocal translocation between the MAC1 and the HSA21-loxP was confirmed by PCR (**Table 4**)  Primer sequences for genomic PCR or RT-PCR analysesGenomic PCRChr.21-loxPCre-loxP recombinationD21S265APPD21S260SOD1D21S261AML1CBR1SIM2HLCSTTC3D21S394D21S336D21S55GIRK2ERGETS2D21S268PCP4D21S266D21S15MX1TFF1PWP2APECEDPFKLUBE2G2RT-PCRIFNAR2TFF3GADPH
Genes (14): C21orf140, CBS, CRYAA, DNMT3L, GATD3, H2BC12L, ICOSLG, KCNE1, PWP2, SIK1, SMIM11, SMIM34, TRAPPC10, U2AF1

Column: elife-56223.nxml--Unnamed_0
Genes (19): AIRE, APP, CBR1, ERG, ETS2, HLCS, IFNAR2, KCNJ6, MX1, PCP4, PFKL, PWP2, RUNX1, SIM2, SOD1, TFF1, TFF3, TTC3, UBE2G2
